Gene lists read by software from the paper's tables and supplementary files (Rummagene). Names were converted to human gene symbols, whatever the organism studied; row order is not kept.

Genes (10): GNAS, HABP2, GNAI1, GNB1, GPR137C, PGRMC1, PRELID2, GNGT1, PGRMC2, HRAS
Column: Table_4.docx-0-Table_S4_Annotation_of_PAQR5-interacting_proteins_and_their_co-expression_scores
Caption: GNAS, GNB1, HRAS, GNGT1, PGRMC1, PRELID2, PGRMC2, GPR137C, and HABP2 ( Figure 6D , **Table S4**)  Click here for additional data file

Paper: PMC9471140
